Paper: PMC9196905
Gene lists read by software from the paper's tables and supplementary files (Rummagene). Names were converted to human gene symbols, whatever the organism studied; row order is not kept.

Column: DataSheet1.xlsx-Table_S5-Unnamed_4
Caption: Click here for additional data file
Genes (167): CFD, KCNH8, TMEM167B, TSPYL1, C1D, ELAPOR1, SLC71A2, PSRC1, CORIN, MAP3K6, PLCG2, SH3TC2, PRORP, SLC25A30, TFRC, DYNLRB2, MFSD6L, SLC9A1, SLC35G2, SLBP, KIAA1217, WASF2, LRRFIP2, ANKDD1B, INSL6, COTL1, GSG1L, NFXL1, TMEM129, GPR3, CHAF1A, KANK4, NIPAL1, PDE8A, AFG1L, BBX, PTCH1, ELANE, ITSN2, EXT1, ST6GALNAC4, ADGRL2, AHDC1, SNX3, KLHL36, TMCC1, CCDC42, MYBPHL, NSD2, ITFG1, PIP5KL1, NCK1, TOR3A, CELSR2, TIMP3, EYA3, PLIN4, SYN3, TP53I3, TAF13, FAM204A, PGAP1, RAB11FIP2, PFN4, MYBPC1, SBK1, FGFR3, PAX5, PIP4K2A, BANF2, AZU1, USP10, EVC2, LAT, EEIG1, TMTC1, PLPPR3, DSTN, SPNS1, LRRC1, MGME1, SUGCT, TXK, POLK, LMCD1, WDTC1, PTAFR, ROS1, JAK2, FAM228B, TSPYL4, PIK3R6, VGLL2, COG3, PSMA5, WDR47, FAM20B, XPO6, CHRNA3, SSUH2, TOP1, STK32B, TACC3, EMX2, POLN, SORT1, OR7E24, AK1, MLH1, CD164L2, DMXL2, GOLGA4, ITGA9, SNX5, CNTN4, FCN3, RRBP1, TRANK1, ASPNAT, MYH10, CDHR3, DCLK3, GOLGA3, HS3ST4, DPM2, BFSP1, PATE1, GLDN, EPM2AIP1, ST6GALNAC6, RIMS2, OVOL2, PRTN3, SYCP3, CHPT1, ADRB2, INSM2, CHFR, CNGA1, RALGAPA1, SBF2, SMYD3, SERTM1, KHDRBS2, PTBP1, TMEM222, HDGFL2, LTBP1, OR4A15, FAM228A, ANKLE2, PPP2R3C, METTL25, FGR, LETM1, MED16, SYPL1, CSTF3, PLIN5, FAM177A1, CDYL2, UBXN6, FAM53A, SYTL1, R3HDM4, FOXO3, ERC2

Column: DataSheet1.xlsx-Table_S6-Supplementary_Table_6_A_summary_of_genes_from_CLR_and_θπ_in_Xiangxi_cattle
Caption: Click here for additional data file
Genes (124): TMEM129, CNGA1, UBXN6, MED16, PTBP1, TP53I3, PFN4, PPP2R3C, BANF2, PIP4K2A, FCN3, METTL25, PTAFR, KIAA1217, TFRC, DCLK3, FAM204A, AHDC1, ANKDD1B, TMEM222, SYTL1, WDTC1, TMEM167B, KHDRBS2, PIP5KL1, SYCP3, INSM2, FGR, PLIN4, ERC2, ITGA9, MYBPHL, FAM228B, AFG1L, SYPL1, ST6GALNAC4, DMXL2, EYA3, TMCC1, CHPT1, ADRB2, EEIG1, CELSR2, SERTM1, MYH10, AZU1, RIMS2, MGME1, PLIN5, KLHL36, FAM177A1, SNX3, PSMA5, FAM20B, TOP1, ELAPOR1, INSL6, VGLL2, TOR3A, SLBP, MAP3K6, BBX, TAF13, R3HDM4, SYN3, WASF2, USP10, PTCH1, TIMP3, CHAF1A, KANK4, OR4A15, SUGCT, OVOL2, FAM228A, CNTN4, NSD2, DPM2, FGFR3, RRBP1, HS3ST4, CORIN, SORT1, SBF2, GLDN, ROS1, PRTN3, DYNLRB2, MYBPC1, JAK2, HDGFL2, RALGAPA1, SLC35G2, DSTN, ST6GALNAC6, PRORP, SLC71A2, LTBP1, CD164L2, SNX5, ITSN2, SH3TC2, NFXL1, LRRFIP2, LETM1, TRANK1, RAB11FIP2, TACC3, NCK1, AK1, PLPPR3, CFD, WDR47, ELANE, EXT1, GOLGA4, NIPAL1, FOXO3, PGAP1, SLC9A1, GPR3, C1D, POLK, EMX2

Column: DataSheet1.xlsx-Table_S9-Supplementary_Table_9_A_summary_of_genes_from_Fst_and_XP-EHH_in_Xiangxi_cattle_compared_to_Qinchuan_cattle
Caption: Click here for additional data file
Genes (102): PPFIBP2, MAP3K6, SESN2, ATG2A, MUC2, PIP4K2A, SMTNL1, WASF2, PPP2R5E, TENT5B, EYA3, GPR3, FGR, CD164L2, BSG, ARAP3, FEZ1, WDTC1, THSD4, SFN, AGPAT3, FAM181B, RHOJ, HTR5A, MUC5AC, LTN1, ADRB2, PTAFR, TCF12, THEMIS2, GPATCH3, RPA2, SLC9A1, SLC43A1, TRIM64, AHDC1, CDC42BPG, CHPT1, PPP1R8, VPS13A, MYBPC1, SLX9, SGPP1, LRRC1, TMEM222, ZDHHC18, SYTL1, NDEL1, GSG1L, FGF22, FAM76A, ZNF782, SYCP3, TIMM10, NR0B2, MYH10, DDIAS, SBK1, EXT1, COL23A1, STX12, KDF1, KATNIP, DOCK4, RAB30, CNTNAP4, WDR89, PPP2R5B, RIMS2, PKNOX2, DNAJC8, TRNP1, FA2H, RBM20, TRIM77, ATP5IF1, RTN4RL2, SLC43A3, EHD1, PAX5, PALLD, CPN2, TEAD1, HCN2, IFI6, PCNT, SLC71A2, JAK2, NRXN2, ADAM23, LRRTM4, POLRMT, ANXA10, DIP2A, GPN2, RNF126, FCN3, PRCP, DIAPH1, NUDC, OR6C68, ASIC2

Column: DataSheet1.xlsx-Table_S10-Unnamed_6
Caption: Click here for additional data file
Genes (28): SGPP1, JAK2, ASIC2, RPA2, PTAFR, PAX5, SLC9A1, RIMS2, TEAD1, ADRB2, EXT1, SESN2, PRCP, MYH10, PIP4K2A, HTR5A, OR6C68, FGF22, MUC2, MUC5AC, NRXN2, CHPT1, SFN, ATG2A, STX12, WASF2, DIAPH1, AGPAT3

Column: DataSheet1.xlsx-Table_S12-Supplementary_Table_12_A_summary_of_genes_from_four_methods_Fst_XP-EHH_CLR_θπ_in_Xiangxi_cattle
Caption: Click here for additional data file
Genes (23): SLC9A1, TMEM222, JAK2, EXT1, FCN3, SYTL1, CHPT1, AHDC1, PIP4K2A, WASF2, CD164L2, MYH10, WDTC1, PTAFR, ADRB2, SYCP3, SLC71A2, GPR3, EYA3, MYBPC1, RIMS2, MAP3K6, FGR
